Source: Rummagene, which extracts columns of genes from supplementary tables. Genes are given as human symbols even where the study used another organism, and not in the table's order.

Genes (5): CALHM5, CALHM6, CALHM2, CALHM4, CALHM1
Column: v1.xml-Table_1-Isoform; v1.xml-Table_3-Subtype

Paper: PMC12037871
